Source: Rummagene, which extracts columns of genes from supplementary tables. Genes are given as human symbols even where the study used another organism, and not in the table's order.

Genes (9): ABLIM1, B2M, EFNB2, GAPDH, HOXC4, IPO8, OSMR, RNF125, RNF135
Column: genes-15-01545.nxml-Table_1-mRNA_or_lncRNA_Gene

Paper: PMC11675665
